Paper: PMC11613740
Source: Rummagene, which extracts columns of genes from supplementary tables. Genes are given as human symbols even where the study used another organism, and not in the table's order.

Column: 12967_2024_5910_MOESM2_ESM.pdf-0-Name
Genes (5): SULT2B1 CDK4 CDK6 MAP1LC3A CDK2

Column: 12967_2024_5910_MOESM2_ESM.pdf-4-IP_FLAG
Genes (40): DHX9 AHNAK KRT6A KRT19 SF3B1 DDX3X PRPF8 HSP90AB1 FLNA DSP SNRNP200 HNRNPM NUCLEOLIN SRRM2 FASN ATP1A1 KRT10 MYH9 P4HB KRT6B LMNA MTREX KRT9 HSPA5 LRPPRC PRKDC KRT5 KRT2 HSPA1B KRT8 HSPA8 HSP90AA1 EEF2 PKM HSP90B1 KRT14 ACTN4 PLEC DDX5 HSPD1

Column: 12967_2024_5910_MOESM2_ESM.pdf-5-CLTC
Genes (38): DHX15 THRAP3 RTCB BCLAF1 ILF3 PABPC1 HNRNPU FLNB KRT18 HSPH1 PABPC4 AQR SMC1A TFIP11 HSPA9 ZCCHC8 TUBB4B EEF1G ADAR SF3B2 ACTN1 DDX1 HNRNPR DDX17 DYNC1H1 DHX30 SUGP2 SPTBN1 CCAR1 CD2AP EIF4A3 ATXN2L UPF1 XRCC6 CCT4 HNRNPC SF3B3 HNRNPM

Column: 12967_2024_5910_MOESM2_ESM.pdf-5-SEC16A
Genes (15): FAT1 MYH14 NUFIP2 ACTN1 LMO7 KRT16 KRT17 DDX1 VCP MYH10 ATAD3A EPPK1 FLNB ENO1 ATP5F1A
